Paper: PMC9798004
Source: Rummagene, which extracts columns of genes from supplementary tables. Genes are given as human symbols even where the study used another organism, and not in the table's order.

Column: Table_1.XLSX-Supplementary_table_1-Target
Caption: types, incubation time, control agonists, and EC80 for each target has been included in **Supplementary Table 1**  Click here for additional data file
Genes (157): ACKR3, ADCYAP1R1, ADORA3, ADRA1B, ADRA2A, ADRA2B, ADRA2C, ADRB1, ADRB2, AGTR1, APLNR, AVPR1A, AVPR1B, AVPR2, BDKRB1, BDKRB2, BRS3, C3AR1, C5AR1, C5AR2, CALCR, CCKAR, CCKBR, CCR1, CCR10, CCR2, CCR3, CCR4, CCR5, CCR6, CCR7, CCR8, CCR9, CHRM1, CHRM2, CHRM3, CHRM4, CHRM5, CMKLR1, CMKLR2, CNR1, CNR2, CRHR1, CRHR2, CX3CR1, CXCR1, CXCR2, CXCR3, CXCR4, CXCR5, CXCR6, DRD1, DRD3, DRD4, DRD5, EDNRA, EDNRB, F2R, F2RL1, F2RL3, FFAR1, FFAR4, FPR1, FPR2, FSHR, GALR1, GALR2, GCGR, GHSR, GIPR, GLP1R, GLP2R, GPR119, GPR183, GPR35, GRPR, HCAR2, HCAR3, HCRTR1, HCRTR2, HRH1, HRH2, HRH3, HRH4, HTR1A, HTR1B, HTR1E, HTR1F, HTR2A, HTR2C, HTR5A, KISS1R, LHCGR, LPAR2, LPAR3, LPAR5, LTB4R, MC1R, MC3R, MC4R, MC5R, MCHR1, MCHR2, MLNR, MRGPRX1, MRGPRX2, MTNR1A, NMBR, NMUR1, NPBWR1, NPBWR2, NPFFR1, NPY1R, NPY2R, NTSR1, OPRD1, OPRK1, OPRL1, OPRM1, OXER1, OXTR, P2RY1, P2RY11, P2RY12, P2RY2, P2RY4, P2RY6, PRLHR, PROKR1, PROKR2, PTAFR, PTGDR2, PTGER2, PTGER3, PTGER4, PTGFR, PTGIR, PTH1R, PTH2R, QRFPR, RXFP3, S1PR2, S1PR3, S1PR4, SCTR, SSTR1, SSTR2, SSTR3, SSTR5, TACR1, TACR2, TACR3, TBXA2R, TRHR, UTS2R, VIPR1, VIPR2

Column: Table_1.XLSX-Supplementary_table_2-Target
Caption: types, incubation time, control agonists, and EC80 for each target has been included in **Supplementary Table 1**  Click here for additional data file
Genes (33): ADORA3, ADRA2A, ADRA2B, ADRA2C, CCR10, CCR4, CCR6, CCR8, CCR9, CHRM2, CHRM3, DRD5, FPR1, GALR1, GALR2, GIPR, GLP1R, GLP2R, GPR35, GRPR, HCRTR1, HCRTR2, HRH1, HRH2, MC3R, MC4R, MC5R, MCHR1, MRGPRX2, OXTR, P2RY6, PTGER4, UTS2R

Column: fpsyt-13-1048836.nxml--Unnamed_0
Caption: targets, with most having either well-characterized and well-tolerated antagonists, or known non-toxic knockout phenotypes (**Table 1**)  Possible inhibitory off-targets of AMB-FUBINACAHRH1ADRA2BPTGER4MC4RMC3RCHRM3ADRA2CFPR1CCR8HCRTR1CALCRL-RAMP2DRD5CALCR-RAMP2CCR4MRGPRX2ADRA2ACCR10HCRTR2OXTRCHRM2GLP2RHRH2MC5RADORA3
Genes (22): ADORA3, ADRA2A, ADRA2B, ADRA2C, CCR10, CCR4, CCR8, CHRM2, CHRM3, DRD5, FPR1, GLP2R, HCRTR1, HCRTR2, HRH1, HRH2, MC3R, MC4R, MC5R, MRGPRX2, OXTR, PTGER4
